Paper: PMC4372177
Gene lists read by software from the paper's tables and supplementary files (Rummagene). Names were converted to human gene symbols, whatever the organism studied; row order is not kept.

Column: 13148_2015_Article_48.nxml--Unnamed_8; 13148_2015_48_MOESM6_ESM.docx-0-Gene
Caption: genes previously implicated in MetS genetics (55) in our dataset after QC. Of these, 2**3**  MetS status on aging rate in known MetS genesTFAP2BGRB14TRIB1MACF1SKIV2LSTK19KIAA0754MLXIPL
Genes (7): GRB14 MACF1 MLXIPL SKIC2 TFAP2B TRIB1 WHR1

Column: 13148_2015_48_MOESM4_ESM.docx-0-Gene
Genes (19): BDNF CNR1 DRD2 GAD2 GIPR LEPR LPP MAP2K5 MSRA NRXN3 NTRK2 OLFM4 PCSK1 POMC PPARG SDCCAG8 SIM1 SLC6A4 TCF7L2

Column: 13148_2015_48_MOESM5_ESM.docx-0-Gene
Genes (21): ABCC8 ADAMTS9 AKT3 GCK HHEX HNF1B HNF4A IGF2BP2 IRS1 IRS2 JAZF1 KCNQ1 LPP MTNR1B NEUROD1 PDX1 PPARG RREB1 SDCCAG8 TCF7L2 THADA
